Paper: PMC5498144
Gene lists read by software from the paper's tables and supplementary files (Rummagene). Names were converted to human gene symbols, whatever the organism studied; row order is not kept.

Column: bmb-50-329.nxml--Protein_tyrosine_phosphatase
Caption: inhibitor XIX. Among ten PTPs tested, PTPN2 was selectively inhibited by PTP inhibitor XIX (**Table 1**)  Inhibitory effects of PTP inhibitor XIX on PTPs. Recombinant PTPs were incubated with 0, 5, and 10 μM of PTP inhibitor XIX at 37°C for 30 min. IC50 values of PTP activity were calculated by Prism 3.0. This experiment was performed as described in materials and methods. The experiments were performed in triplicatesPTPN2CD450.2 μM using pNPP as a substrate**3.8 μM using Ick505 peptide as a substrate**PTEN2 μM using pNPP as substrate**DUSP3DUSP18DUSP23Cdc25BDUSP8SSH3Laforin
Genes (8): DUSP18, DUSP23, DUSP3, DUSP8, PTEN, PTPN2, PTPRC, SSH3
